Paper: PMC2864105
Gene lists read by software from the paper's tables and supplementary files (Rummagene). Names were converted to human gene symbols, whatever the organism studied; row order is not kept.

Column: v1.xml-Table_1-GENE
Genes (7): CHCHD4, CMC1, COX11, CHCHD7, SCO1, COX19, COX17
